Paper: PMC9688311
Source: Rummagene, which extracts columns of genes from supplementary tables. Genes are given as human symbols even where the study used another organism, and not in the table's order.

Column: children-09-01672.nxml--Unnamed_12
Caption: patients were included with an average worst curve of 44.9 ± 4.2° Cobb angle (**Table 1**)  Characteristic of the included studiesRCSRCPCPCSPCCLusini et al., 2013 [24]
Genes (5): ARPP21, CNTN3, CRYGD, PC, RGN
